Paper: PMC4196775
Source: Rummagene, which extracts columns of genes from supplementary tables. Genes are given as human symbols even where the study used another organism, and not in the table's order.

Column: pone.0108913.s001.docx-0-Gene_symbol
Caption: studies, we identified well-known marker genes, including cytokines, receptors and TFs (Table 2 and **Table S1**)  The molecular signatures involved in human NK cell differentiation. Genes showing altered more than 2-fold expression in 7d- and 14-d cultured mNK cells compared to 1 d-cultured (24 h) cells. Blue represents down-regulated genes in mNK cells.(DOCX)  Click here for additional data file
Genes (29): BCL11A CAPN12 CARD11 CCL3 CDK14 CTSW DUSP2 DUSP5 DUSP6 ENC1 FN1 GIMAP6 GZMA GZMB HLA-DRB5 HPGDS ICAM1 JRK LCK MEF2C MSRB3 PLK4 PRF1 PRKCH SH2D2A SLAMF1 TIE1 TRIB3 XCL1

Column: pone.0108913.s001.docx-0-Gene_symbol_1
Genes (29): BCL11A CAPN12 CARD11 CDK14 CTSW DUSP2 DUSP5 DUSP6 ENC1 FN1 GIMAP6 GZMA GZMB HES2 HLA-DRB5 HPGDS ICAM1 JRK LCK MEF2C MSRB3 NR0B1 PLK4 PRF1 PRKCH SH2D2A TIE1 TRIB3 XCL1

Column: pone.0108913.pdf-0-Unnamed_1
Genes (24): C1QTNF6 CD69 CR1 CSNK2A2 CXCR2 DGKG EDA ETS1 IFNAR2 IFNG IL24 LAIR2 LGALS3BP MARCO PPM1A RAB3C RALGPS2 SGK2 SLAMF6 SPSB1 STAT2 TIRAP TNF ZAP70
